Paper: PMC10693333
Source: Rummagene, which extracts columns of genes from supplementary tables. Genes are given as human symbols even where the study used another organism, and not in the table's order.

Column: fimmu-14-1280262.nxml--Metadata
Caption: Only associations remaining significant (q < 0.05) after BH FDR correction were reported ( **Table 3**)  Gut microbial taxa and systemic inflammationCRPICAM-1IL-4IL-2IL-6IL-10TNFLBPIFN-γFCIL-8
Genes (8): IL2, CRP, IL4, IL10, LBP, IL6, ICAM1, TNF
